Paper: PMC9352496
Gene lists read by software from the paper's tables and supplementary files (Rummagene). Names were converted to human gene symbols, whatever the organism studied; row order is not kept.

Column: CMMM2022-4614665.nxml--Gene_name
Caption: Flex qRT-PCR system (Life Technologies, USA) and SYBR@ Premix Ex TaqTMII kit. Specific primers (**Table 1**)  Primer sequences for qRT-PCRPEPCKPCG6PGLUT2AKTPI3KINSRSIRT6FOX01P53β-Actin
Genes (7): SIRT6 TP53 AKT1 PC SLC2A2 INSR PCK2
